Source: Rummagene, which extracts columns of genes from supplementary tables. Genes are given as human symbols even where the study used another organism, and not in the table's order.

Genes (8): ILF3, HNRNPA0, GATA3, HLA-DQA1, GATA2, HLA-DRB1, CUX1, ELAVL1
Column: sj-pdf-1-aja-10.1177_15333175221085066.pdf-5-Unnamed_1

Paper: PMC10581112
